Gene lists read by software from the paper's tables and supplementary files (Rummagene). Names were converted to human gene symbols, whatever the organism studied; row order is not kept.

Genes (9): ISG15, MUSTN1, SOS1, CTIF, G6PD, SLC33A1, ACTB, ZNF638, VWA1
Column: kadi-08-01-1595269.nxml--Gene
Caption: 208252. The oligonucleotide primer sequences used in the qPCR analysis were as listed in **Table 2**  PCR primer-pairs used in qPCRISG15VWA1SOS1SLC33A1MUSTN1ZNF638CTIFACTB (housekeeping gene)G6PD (housekeeping gene)

Paper: PMC6768216
